Source: Rummagene, which extracts columns of genes from supplementary tables. Genes are given as human symbols even where the study used another organism, and not in the table's order.

Genes (16): PDE1A PDE1C PDE3A PDE3B PDE4A PDE4B PDE4C PDE4D PDE5A PDE6C PDE6D PDE6G PDE6H PDE7A PDE7B PDE8B
Column: ijms-24-07617.nxml--Gene_Family
Caption: its localization and function are conserved between the two species [22] (Table 1 and **Table 2**)  Expression of PDE family in human testisPDE1APDE2APDE3APDE4AUn, SPZUnPDE5APDE6BPDE7BPDE8AUn, LCsPDE9APDE10APDE11A

Genes (11): PDE10A PDE11A PDE1A PDE2A PDE3A PDE4A PDE5A PDE6B PDE7B PDE8A PDE9A
Column: ijms-24-07617.nxml--Gene

Paper: PMC10146088
